Paper: PMC9117253 (part 1 of 3)
Source: Rummagene, which extracts columns of genes from supplementary tables. Genes are given as human symbols even where the study used another organism, and not in the table's order.

Column: 41467_2022_30376_MOESM9_ESM.xlsx-PhosphoTableUbisite-Unnamed_3; 41467_2022_30376_MOESM13_ESM.xlsx-Supplementary_Figure_7f-Unnamed_33
Caption: identified in DUB inhibited samples, but some were exclusive to proteasome-inhibited samples (Supplementary Fig. **7**)  Supplementary Data 7
Genes (369): ZMYM3, LMO7, PDLIM4, WDTC1, ZNF316, NFIC, RHBDF2, TFAP4, PAFAH1B2, PLEC, RANBP2, PFAS, RNF34, ZFP36L1, H1-2, ELFN2, EPB41L5, HDAC2, ADAR, MGA, HNRNPH1, PSMC3, SLC35H1, PRDX6, TOPBP1, MACROH2A1, ARVCF, MCM2, G3BP1, DTX3L, KNL1, ZNF185, TNRC18, KLHL22, CDK11A, GBF1, PML, NUP153, MIS18BP1, MAGEA4, DDX47, SLC8A2, FLII, HDAC1, RAD23B, PPP1CA, OTUD5, ZC3H3, TASOR, AFF1, N4BP1, MSL3, PIP4P2, MYEF2, XBP1, DCAF12, HNRNPA3, BRIP1, ARHGAP11A, AHNAK, UBE2O, PTPN2, PPP1R13L, MXRA8, MOCS2, ANKLE2, ARHGEF40, TMPO, TLN2, ABLIM1, SCAMP3, MAP2K2, ORC6, PRR11, RPS27A, HNRNPU, KIF1A, C12orf43, BRPF3, NECTIN1, SKA2, EPS15, BTBD1, MAPK1, IMPDH2, KIF23, CTNND1, PLEKHH1, UFD1, GTF3C2, CCDC14, PPIL4, PARP2, TRAFD1, VIM, HNRNPK, KRI1, DNM1L, PDCD11, COL1A1, OIP5, TMEM51, NBEAL2, RNF31, UBXN1, RBM4, GATAD2B, RFFL, SSRP1, IFI16, IER3, TTK, TPX2, AUP1, EIF2S2, MIOS, CDC6, GLI3, OBI1, CRYBG3, BHLHE41, LIG3, JUN, HSPB1, RAD23A, GNG12, MTBP, RNF139, ACSL4, NSUN2, TMEM214, MPZL1, BPTF, FANCE, KPNA1, H1-4, SKA3, ZC3H11A, PLEKHA5, MELK, FAM234B, NUP188, ATAD2, HJURP, GTF3C4, CAV1, TOPORS, SLC4A1AP, RPTOR, NCOR2, PPP1R12A, TOMM70, PSIP1, HDLBP, TRAIP, LIMA1, ZMYM4, PDLIM7, COPB2, PIP4P1, PTGR2, SCAF1, IGSF9, RABGGTB, NUBP1, UBXN7, PCBP2, CCAR2, RRP12, PDILT, USP24, TOM1, EIF4G1, FOXK1, SEC22B, OSTM1, OSMR, TTYH3, NUP107, PIMREG, TERF2IP, ZBTB40, PPP1CB, GTF3C1, ADD3, SACK1H, ANKRD11, MINDY2, RMDN3, NUMA1, CCDC9B, KDM3B, DNAJA1, SPINDOC, ABCC1, NEDD4L, CHTF18, PSME4, SH3BP4, MIS18A, SLC2A6, TMEM59, PKN2, RBP1, PIAS4, GGA3, LRCH3, SQSTM1, IGF2R, UBC, TDRD7, DLG1, BRD8, EPN2, NUP50, ARID5A, MTDH, BAZ2B, MKI67, TP53, WAPL, SMARCA5, FANCI, ATXN3, AFF4, COIL, TOMM34, CHAF1A, DNAJC5, UBR5, ZNF281, CEP192, CDC23, HAUS6, TMUB2, HNRNPH2, MCM8, ERBIN, IRF2BP1, PEAK1, ACSL3, CEP152, PALLD, ZNF518A, NCAPD2, POGZ, JMJD1C, DCAF1, SYNPO, TERF2, PSMA1, RPS3, TFRC, USP5, EPHA2, FADS2, UBXN2B, TBC1D23, BUB1, USP42, DYNC1LI1, GORASP2, ZNF638, WDHD1, MDC1, SDCBP, VIRMA, SEC14L1, NUP93, NPM1, BRCA2, PHRF1, BMPR2, PEX3, RPL4, ZC3HAV1, NEO1, ITSN2, VPS28, AATF, FARP1, AHDC1, CHD4, SLC7A11, PSMA5, UBE3A, LAMTOR1, RYBP, EEF2, CCNYL1, SUMO1, RAVER1, SUGT1, NES, H2AC20, TRIM28, TTLL12, NOSIP, STUB1, ABCC4, SYNRG, ZNF560, AXL, ZNF644, PHC1, POLD1, NUP98, NCAPH, RNF216, LAYN, SIPA1L1, CDCA2, ATF6, EYA2, POP1, NONO, RANBP1, TUBB4A, MASTL, PARD3, SLC12A7, TBCC, EZHIP, SCFD1, NUP155, RSL1D1, LMNA, PRKDC, CNOT4, TRIM32, ETV6, HACD3, ADNP, SEC16A, ESCO2, TRIM46, PKMYT1, GPRC5A, PGRMC2, TTC38, RAD18, UBL7, SRSF9, KIRREL1, VCP, AKAP11, BLM, SETX, PCM1, KIF20A, MCRS1, ZFYVE16, MSH6, GJA1, ORC1, AMMECR1L, NR2C2, RRM2, POLA2, SRRT, AMOT, SLC30A6, EPB41L3, MEX3A, TICRR, PSMD4, RACGAP1, TRIM24, TNS3

Column: 41467_2022_30376_MOESM10_ESM.xlsx-N-termUb-Gene_Names
Caption: Lys-C fragment of Ub independent of its conjugation site, enabling identification of non-lysine ubiquitination events2**8**  Supplementary Data 8
Genes (17): TXNL1, KCNN4, NSUN5, STAM2, ITM2B, SF3A1, SLC12A7, MELK, NSG1, DNAJA1, SEC61B, STAM, RPS16, RPL9, SURF4, FAM120A, GCLC

Column: 41467_2022_30376_MOESM13_ESM.xlsx-Figure_3a-c_g-i-Gene_names
Genes (1771): SNRNP200, ATIC, PNN, CMIP, RPN2, SYNPO, PPP4C, ADAR, DCAF15, ALOX5, TUBA1B, ZNF362, VDAC3, CLU, ARMC10, HNRNPF, ARID5B, EXT2, NAA40, WDR3, UBE2O, ZBTB1, TSLIG3A, TPX2, RPL14, VEZF1, TRIM25, DNAJC11, MACROH2A2, CELF1, L1CAM, DHX40, AFF4, SIRPA, TIGD1, CCND1, BAG2, NGLY1, DIP2B, HSPH1, NELFB, PARP14, DTL, SH3PXD2A, SSB, CEP57, TMUB2, STXBP3, NOL11, WDHD1, IFT140, JUP, POLE2, BANF1, HNRNPK, STT3B, ARMCX2, CBL, ENO1, RPS3, RPL21, DKC1, GNL3L, AP3M1, USP48, U2SURP, SLC4A2, SLC39A14, ODF2, HP1BP3, DGKD, YWHAB, ITGB5, PDLIM5, ZBTB9, TRIO, SAAL1, IMMT, TPR, RANBP1, RBM22, DTX3L, CHTOP, PTPN2, NUP58, CLPTM1L, DSTN, GET3, DLG5, GAPDH, FBXL18, SLC25A12, PPP1R8, ACOT2, FAF2, UBAP1, RFC1, WWP2, IGF2R, NCEH1, DNAJC1, PUM3, RNF2, RAN, ZNF592, SENP1, ARAP3, SCRIB, BOP1, GNB1, FBXO22, COX4I1, NUP54, LMAN1, PLGRKT, SRBD1, KDM5C, NOC2L, CCT2, PRPF19, TRMT1L, DCLRE1B, PPP1CB, SP100, CYFIP1, PEX3, FKBP4, EIF3K, SMC6, PSMD2, ITCH, EPN1, CSRP1, LARP4, TRIM27, USP16, SCARB2, TOR1AIP2, DDRGK1, P4HA1, MAGED2, FLYWCH1, FBXO3, KDM3A, PLXNB2, OAS3, PAICS, TRIM14, SPATS2L, ANKFY1, CUL2, GOSR1, PARP9, BRCC3, TTC27, FCF1, BCKDK, WDR43, XAB2, ACBD6, MPST, RPL7, SMAD2, GMPS, CHAF1A, WDR1, ATXN3, ILF3, CNOT8, PDCD4, RPS10, SPTLC2, SRRT, PSMC1, TP53, TXNIP, BRIX1, RPS13, OFD1, EFNB1, CEP55, NFKB2, ZMYM3, SENP5, HAT1, SLC12A2, ITGA3, PRDX5, HLTF, SUZ12, MCL1, RPS16, MSN, CDC7, SRRM2, SUGP2, ERCC3, TLE3, YIF1B, SFT2D3, XPC, AP5Z1, ARHGEF40, RBM15B, AKAP8, USP22, ZNF384, STAG1, SUMO3, MCM4, BBX, DDX17, NSD2, TJP1, ZNF106, SETDB1, EIF4G2, PIAS3, TRAF1, ZNF512, CARM1, SMARCAD1, NEIL3, NUP98, FLNC, PSMC5, DCBLD1, MATR3, H2AZ1, EXOC2, NDUFB8, PRIM2, MEAK7, NSUN5, GART, RPS2, HCFC1, ZFYVE16, COMT, TMEM201, RSL1D1, FLCN, EIF3L, DDI2, DHTKD1, ZNF780B, LPP, ZC3HAV1L, DZIP3, ITM2B, SND1, CADM4, TXNDC12, EIF2A, ABLIM1, DTNB, ATP6AP1, RIMKLB, TNPO3, TOMM70, HBP1, BIRC2, ASCC3, MYL6, PDCD6IP, EPHX1, USP14, RNPS1, COPG1, MCAT, CDK9, PXN, MORC3, SART1, RPL27, LOXL4, MGA, TUBB4B, KLHL7, CTNNB1, PHRF1, H3-3A, MDM4, RCC1, CD44, OPTN, TIMM50, BABAM2, PLK2, H2AC20, RAPGEF6, RNF114, VTI1B, RNF168, NAPG, UBQLN1, KRT18, STX7, LDHB, H2BC11, CHD4, AP2S1, EEF1D, DUSP11, HAUS5, TDP2, ZNF280C, TOP2A, YWHAE, PDGFRB, MDH2, OTUD5, SCAMP2, PTGFRN, AAAS, RALY, FUBP1, PRP4K, ARHGEF39, GNAI3, CLTC, RBM39, RPS27A, RAD21, VIM, HELZ, GDI2, FABP5, H6PD, YBX1, MCM6, ERGIC2, ELP3, RNF25, HNRNPL, CDKN1A, SON, ANKLE2, CLIP3, EMC4, PRDX6, PTPRF, UBXN7, SEC16A, STXBP4, INPP5K, DDX24, TUBB, USP13, SERPINH1, HSPA5, ANXA1, DAP3, MOV10, MIB1, GADD45A, CCT7, VRK2, ZC3H18, PTPN14, NUP85, USP39, ZDHHC5, BCOR, WDR46, CKAP4, SSR4, DHFR, NPM1, NFXL1, GTF2I, ZNF644, EPRS1, UBLCP1, ALDH18A1, PALLD, TAGLN2, RHOT1, PRKCI, HDAC3, EPN2, TUBA1A, XPOT, FAM20B, ELOVL1, ARL6IP5, RPL24, SMC3, EXD2, YIPF3, GNA13, TMEM209, RPL17, ABCD3, TMEM109, RTN3, STXBP2, UBXN1, PNPLA6, STIP1, LDHA, PARP16, ERH, NFE2L2, ARVCF, RNF213, DDB1, CEP131, GTF2B, ACSL4, IGF1R, MRPS5, APPL1, SPTLC1, FLII, CLTCL1, GNAI2, TTF2, TTC21B, RFC5, SART3, SMCHD1, PIGS, UIMC1, EIF4A3, RPA1, RELL1, GALNT2, DCAF4, RCC2, GTF3C2, CDK12, ABCC4, NFE2L1, ZNF460, RBBP6, CUL1, LSG1, TKT, RAB31, H2AC21, ECT2, OGDH, TCP1, ASPM, AASS, SQLE, BAZ1B, OBI1, MYO18A, ANAPC4, UBL7, DYNC1I2, FARP1, LMNB1, CACYBP, RPN1, SYMPK, DRG1, ASH2L, H1-10, PCID2, ATAD2, BUB1B, KAT7, CSNK2A2, AGO3, SLC1A4, ASXL1, SPOP, GPC1, CDT1, UFSP2, TONSL, TAP1, CCND2, GTF2A1, RBM14, TOMM34, UFD1, TOMM40, SMC2, PSMA5, MINDY3, EP400, IQGAP3, MBNL1, WDTC1, PDE12, VPS41, TASOR, ESCO2, GREB1, SF3B1, COPS5, SNAP23, SSRP1, DNMT1, ACTR2, RHOT2, MOGS, TMX4, CTBP2, ESYT1, BAIAP2L1, PGK1, TGFBRAP1, PLEC, RIN1, CMSS1, TAPBP, PSMA4, SEC24C, VAMP2, GNG12, GET4, C1GALT1, PLOD1, RFWD3, DROSHA, RAVER1, TSR1, FASTKD5, VAMP7, PPIA, ANAPC1, RANBP2, RRP1, POM121C, HGS, PPFIBP1, PLOD2, CETN2, GLO1, CEBPZ, ANLN, EIF3D, ARID2, IGF2BP3, HSPA8, SUN1, TENM3, GTF2IRD1, KPNA6, IFIT5, UGGT1, SCARB1, MFN1, BCAM, TMEM106B, RUSF1, KHNYN, EPS15L1, RTCB, JOSD1, HERC4, VDAC2, ORC3, HJURP, PSMA2, ZBTB40, SLC1A5, VMP1, USP6NL, CDC16, EIF3B, TBC1D10A, DTWD2, GNAO1, SLC25A3, CCDC85C, UPF1, CIP2A, NOP58, AIP, POLR2B, DCAF7, HYOU1, MRPS7, FHL1, UNC13D, ARID1A, VCPIP1, DDX5, CHMP4B, ASH1L, RAB3B, PCBP1, SPAG1, TPI1, KPNB1, ERGIC3, CENPF, PCBP2, CBX2, EPHA2, DCLRE1A, FAM111B, POTEE, CLIC1, NUP210, STX3, TTLL12, USP3, TTC38, CHORDC1, WDR36, ETV6, STIM1, RPL3, DDIT4, DIMT1, ADNP, RNF169, DNAJA1, TUSC3, CBX1, TOE1, DDX50, IPO4, RPS20, PRR14L, RHOG, KIF20A, RPSA, YBX3, ATP1B3, GCN1, DDX20, PSMB3, TMX3, DNTTIP2, SNRPD2, DNAJB14, ATF6, GALNT7, TTC4, EMSY, PTPN23, ARL14EP, PDS5A, LMNA, DDX52, EIF2S2, SMARCA5, OPA1, H1-2, AMPD2, BLZF1, SETX, RIGI, MKRN2, LRP6, MCM5, SOWAHC, DDX47, PSMD13, KMT5A, PSMC6, SLC2A1, CTH, SUPT16H, AATF, PYCR1, AP2M1, PSMC4, KHSRP, STT3A, TWF1, OGDHL, RLF, CANT1, GDPD1, PIP5K1A, FUT8, WAC, AP1M1, CIZ1, LLGL1, HECTD3, ACO1, LMNB2, FTSJ3, TNKS, IPO7, MDN1, ELMOD2, TLN1, BAZ2A, ABCE1, CBX3, OTUB1, MRPS27, PTBP1, BCL2L1, HNRNPLL, TOP2B, TRAP1, TOPORS, ANK2, MAP4K4, CDC25C, ITGB1, HNRNPA3, NOVA2, RPL12, DNAJB2, BUB1, NUMA1, UBR5, UQCRC1, EMC1, EPB41L2, PRMT1, HNRNPU, ZC3H14, SRSF6, INPPL1, NCAPH, ATP5F1B, FAM241B, SPG7, AXL, ZEB1, DDX18, SEC61G, ZBTB20, ZNF462, OSMR, ANKIB1, KIF22, ZMYM4, TEX10, UBE3A, SRP68, INTS14, SKP2, RAB34, CACHD1, PCNA, TNPO1, TMUB1, TMEM258, DCAF13, IKBKB, HNRNPDL, BRPF1, H2AC18, HIP1, CENPN, BRAP, MICALL1, GLE1, RPL19, YARS2, RAB10, CBX5, RMND1, S100A10, PML, GANAB, FBXO11, ENDOD1, EMD, NCAPD2, MPP7, PLRG1, USP54, RPS6KA1, SUPV3L1, CARS2, XRCC5, CTNNA1, ECPAS, PPIL4, GRB10, ABCF2, PSIP1, YWHAZ, HMGCR, MELK, ATP5F1A, TGFB1I1, FLOT1, WDR6, CPD, LIG3, AQR, NCKAP1, UBXN2A, CCAR2, ZNF148, CNN2, MAN2A1, NUCLEOLIN, SF3A2, H4C1, VAMP3, AFG3L2, ORC4, SOD2, PEX5, RDX, BRAT1, SLC27A1, RNF214, PLIN3, XBP1, RRAS, CSNK1G1, SUGT1, SFXN1, CCNY, NOL6, API5, CUL3, RCOR3, ZNF638, YES1, PLEKHG4, STEAP3, BEND3, MARF1, ACSF3, IGF2BP2, EDC4, ENC1, TUBA1C, POLD3, TXNRD2, WDR18, C1orf35, DDX21, GPRC5A, NPEPPS, LSS, PPP2R1B, POLDIP3, YWHAQ, RPL10A, PGRMC1, DNAAF5, SEC13, SLC30A7, PSMA7, SNX8, PPM1G, PICALM, PSMD4, RBM12B, PSMD3, PHF3, FPGS, TUBB6, IKBKG, PRC1, GLYR1, RIMOC1, HDAC1, ZNF185, AGPS, ERBIN, ZBTB38, RBMX, ARFGAP1, TSTD2, DDX56, TRIM49B, PRMT5, MYO1B, INTS11, MT-CO2, PTOV1, MAGT1, SFPQ, CCT5, ZNF652, MYOF, U2AF2, SNW1, JMJD1C, CAVIN1, RAD23A, CSTF3, GHDC, SNRPD3, OSBPL10, CSNK1G3, MAP3K1, NEDD8, PARP4, TFB2M, UBAP2, MKI67, NECTIN2, MCM7, HSP90AB1, NXF1, ATAD5, RNF19A, PRKAR1A, BARD1, LAS1L, CUX1, PI4K2A, SYNCRIP, AGO2, HSPA4, HINT1, CLK3, SRSF3, GCLM, SHMT1, SHPRH, ADPGK, U2AF1, TCOF1, BHLHE40, ACTG1, DCBLD2, RAB8B, WDR24, NFATC3, TERF2IP, DDR2, CNN1, CDK11A, MTA2, LAMB3, SREBF1, GRSF1, GTF3C4, CYC1, KLHL11, DDX31, NECTIN1, G3BP1, HNRNPA0, DERL1, FASTKD1, TARDBP, VCL, MAGEC1, RFC4, PPA1, EXT1, MSH2, PDCD2, CYP51A1, M6PR, UCHL5, ADH5, IFIT3, KDM3B, ATP6V0C, INTS10, HIP1R, MXRA8, CCT6A, UBE4B, SMPDL3B, UBA1, RPS4X, GOT2, SCP2, PSMC3, RPS17, SEC22B, DNAJC13, HDAC2, NELFCD, AKAP1, MAVS, CHD1L, CSRP2, MCM2, SLU7, MED16, STRAP, MTREX, RPS27L, CCT4, ATL2, FBXO30, ERLIN1, CD151, PRAME, USP7, CHMP5, RRP1B, HNRNPD, KIF23, BCORL1, PATJ, FLNB, FBN2, ITGA2, PARD3, CDC23, SF3B2, ICAM1, CCDC47, AARS1, QSOX2, COPB2, SMC4, UHRF1, MFN2, RPL8, LAMB2, DARS1, GEN1, NOP56, PWP2, TTK, ZNF554, GLI2, AHCTF1, GTF2H4, LZTS2, TTYH3, PDS5B, SPART, TGOLN2, INTS8, PTCD3, TRRAP, HS2ST1, ACTN4, ERCC4, GNAS, ORC6, SRP72, CSDE1, FEN1, CRYAB, LRP1, GTF3C1, GRN, UBAP2L, SDCBP, SLC4A1AP, LMCD1, RPL4, ANKRD28, IQGAP1, MORF4L1, NLN, PKP2, ATP6V0D1, POLR1A, CNP, UBASH3B, TRAFD1, SHMT2, DHRS2, POLR1E, PRICKLE3, H3C15, CDC45, SQSTM1, BACH1, TRIM49D1, SFN, TGFB2, MACF1, CCDC14, RAB13, OGA, SPANXB1, TRIM49C, PGD, ANAPC5, ZNF598, TNIP1, ZFYVE1, ZNF518A, FANCI, MTUS1, LGALS1, CDC50A, CCNT2, CLGN, ZNFX1, MYBBP1A, BCLAF1, FDFT1, PRKAA1, SPTBN1, JAK1, ITM2C, PGRMC2, BRCA2, RECQL4, NUP155, RACK1, PRPF8, SRM, NEDD4L, INTS4, PTGES3, SF3A3, NSFL1C, QRICH1, PDCD11, RTF2, RABGEF1, RBBP4, LEMD3, COPA, TFRC, BTRC, GTF3C5, CPSF6, RAD23B, PHLDB2, NOP9, PTPN13, ACP1, DDX11, KIF18A, UGT8, RPL30, APLP2, TBK1, DNAJC30, MACROH2A1, BRCA1, PISD, KDM2A, CDKAL1, PRPF6, CCN1, KIF4A, IDE, SARDH, NUP93, EIF3A, TRAF4, EEF2, RNMT, DNA2, DLG1, ZNF574, NONO, ABRAXAS1, LRCH3, CUL4A, NDUFB11, FBL, FNDC3A, PSMD14, HSPA9, NF2, MED24, HLA-B, TRIP12, DDX39A, MYO1C, SRP54, H1-0, RPS5, THOC2, RPUSD4, CPNE3, CDK1, CAD, TMED9, ADRM1, RGPD5, FAP, DAXX, UTRN, CENPC, IARS2, CYP20A1, ERBB2, APMAP, CCNB1, STAM, CEP192, PAK1IP1, LARS1, SNU13, ESYT2, ASPH, PKM, ELAC2, TRAF2, ROBO1, INTS3, NOSIP, PCLAF, EHMT2, CPSF1, CSPG4, HNRNPM, KIAA1217, DDX51, NUBP2, GSTP1, KPNA2, PATL1, SMC5, RBM4, RRM1, KDM4A, PCM1, HSD17B4, NUDT21, RPL15, PALS1, CDC5L, HSD17B11, RNF216, AHDC1, FUBP3, NCLN, ACOT9, PBRM1, TCAF1, DNAJB5, UTP14A, TRIM32, GNA12, POR, CPSF3, XRN2, KRI1, BLM, TRIM28, RIPK1, MYC, WBP2, DCAF8, NCOR2, PLD1, DBNL, TARS2, PIGK, H2AC6, FAM111A, CALCOCO2, TENM2, CORO7, RAE1, MCMBP, CBLL1, RYBP, CUEDC1, FASN, UBXN6, EXOSC10, NUP205, PRIM1, ASNS, CS, RANGAP1, BBS7, FBXL17, CADM3, PSAP, NKRF, CDC42BPA, HACL2, OCLN, SKP1, FAS, LRR1, NBAS, ARIH1, CENPB, TMEM33, GSTK1, ZSWIM8, RPS8, PRORP, ATAD1, NUP37, ABHD6, TAB2, ANAPC7, PLXNA1, EIF2AK2, ACTN1, ACOX1, APP, NAT10, RHOA, SSR3, RAI14, NPC1, SKIL, ITPRID2, PDIA6, LRRC59, WDR70, FHL2, PAM, ZNF800, DHX9, UTP4, MYO1D, MYO19, RPL13A, ARMCX3, IFI16, LOXL2, COIL, CCDC50, RPS14, ASXL2, CENPL, HLA-A, NSA2, CEP135, MDC1, RAD18, GOSR2, DPF2, LARS2, USP11, ADAM10, MASTL, RPL10, PKP4, GTPBP4, NOTCH2, KIRREL1, ILF2, XIAP, CD59, ELAVL1, MET, ZFR, ZC3HAV1, GEMIN5, TNK2, CDH2, SEC61B, SCFD2, TOM1, PDLIM7, KPNA3, ZRANB3, PLOD3, LNX2, NUP188, PIK3C2A, AP2A1, CENPQ, VCP, TARS1, TYK2, SLC12A7, RNH1, IMPDH2, WAPL, LYN, KIF2C, PLAA, AFDN, ZNF318, ACLY, TOLLIP, BHLHE41, CLIC4, TRMT2A, NFX1, APOBEC3B, CYB5B, HIF1A, RBP1, NFIC, RFC2, RBM17, ZMYM2, UTP6, PHLDB1, ABHD16A, UBTF, TUBA3E, HNRNPH2, CLINT1, TOPBP1, SUMO1, PDIA4, PRKRA, ARMC6, MTCH1, PTK7, FEM1B, ANP32E, RPS24, POLI, ERCC6L, HK1, PCBP4, EIF4A1, CLK1, FKBP9, GNL3, KHDRBS1, SLFN5, PARP12, PODXL, TUBB2B, HMCES, TUBA4A, EIF5, ADD3, ALMS1, GTF2H2, AMOTL2, TRABD, WASF2, CTNND1, EPS15, PHC1, NRAS, MYG1, EIF2D, RSBN1, KDM5B, MSH6, ZNF451, RPL13, STX12, MARS2, NR3C1, RPL7A, ABHD12, UBAC1, METTL13, PVR, TRIM43B, ALDOA, PHF6, VIRMA, LASP1, NUP43, CFL1, N4BP2, MRC2, CDK5RAP3, MTHFD1, EPB41L5, NBR1, NAP1L1, RPL9, FBXL6, ACAD9, EXOSC7, CANX, NUP160, CEP152, SUMO2, NUP133, LUC7L2, PLEKHO1, PHB2, NUP62, NUB1, CYCS, SF3B4, ILK, ARL1, KNL1, NOC4L, PHF8, THOC1, EFTUD2, HSP90AA1, HLA-C, EPB41L3, RBCK1, ITPR3, SMS, VPS13C, CCT8, KDM5A, CCDC77, ACTL6A, PIAS1, ARHGEF2, DHX30, NDUFB5, DEGS1, PLK1, MCM3, ANO6, UTP18, MEPCE, INTS1, MED23, MAGEA4, MAD2L2, NDUFA9, CTR9, HSDL1, GNPAT, RAD54L2, RCN1, LAMTOR1, SCAMP3, BCCIP, POLA2, RPL5, UBE2G2, ABCB7, MIS18BP1, FKBP5, CAMK2D, TCEAL4, PCGF6, CCT3, SEL1L, FASTKD4, PIAS4, LDLR, TAF6, UBE2R2, ADSL, CDCA2, PRDX1, FXR1, HSP90B1, PNMA1, COPS3, ITSN2, CDCA8, THRAP3, KIN, P4HA2, TUFM, PHB1, RFC3, ABCC1, SEC31A, NUP153, RRAS2, RAB6B, TBL2, RFTN1, EGFR, HADHA, FOXJ3, DDB2, CSNK2B, HNRNPA2B1, ACO2, CD40, TM9SF4, NUP35, RPS7, FLNA, INTS9, HNRNPR, ATG3, LRRC4B, SLX4, ADNP2, DDOST, RPL6, MTX1, HDLBP, ERAP1, FBRS, WDR12, SLC25A16, SLC27A4, VARS1, OSBPL8, FTO, WRN, NUP107, HNRNPH1, AP2B1, OGT, HSPB1, FAF1, RNF31, RPL23, CYRIB, TOP1, BAG6, USP33, AHCY, PAFAH1B3, RRP12, RACGAP1, ABCB1, DCAF1, SPRTN, DDX1, AP2A2, DERL2, WRNIP1, ZC3H11A, H1-1, POLE, SYNE2, AMIGO2, TAP2, MMS19, TAX1BP1, ZNF711, SAE1, SUN2, PPP1CA, PHGDH, DNAJC10, DFFA, TP53BP1, ZC3H7B, RAB11FIP5, VDAC1, RPS3A, PES1, HMOX1, LAMP2, RECQL, HUWE1, TXNL1, PTPN12, INTS13, XRCC6, UBE2C, ACTR3, FKBP8, DNAJC7, NASP, MBD1, NPLOC4, SH3BP4, PBXIP1, NSUN2, LMAN2, GGA3, MTCH2, TRIM56, TMEM43, SH3RF2, AHNAK, SP140L, UNC45A, RALA, RPL18A, QPCTL, NES, LAMC1, POLR1B, MICAL2, PAF1, EMC7, EIF2B5, GOLGA7, PARP1, SF3B3, METTL17, HSPD1, PLCD3, ZNF532, STUB1, AMOT, DIS3, RPS12, MMP14, CDC20, PRR11, SMPD4, SLC25A13, SMARCE1, SMARCB1, METAP1, TIPRL, PHIP, DHX15, CNNM3, CYB5R3, ATF4, FRMD6, GNA11, MVP, POLD1, XPNPEP1, LRRC42, NOLC1, CASK, PELP1, USP28, PBK, PDXDC1, MCM10, KLF10, NCOA4, OSBPL3, STAG2, N4BP1, DYNLL1, LRRC41, ARL8B, DHCR24, LPCAT1, TNS3, PPP2R1A, SEH1L, MGST1, TMEM256, TRAM1, MAGED1, CAPRIN1, FMNL3, ATP2B1, OARD1, IK, USP5, PACSIN3, PPP5C, BUB3, TCEA1, NCSTN, DUSP3, CENPU, SPTAN1, STAM2, EEF1G, CRIP2, FDXR, HNRNPC, RAP1A, POP1, TRIM33, NOC3L, PELO, TUBGCP3, ACSL3, INCENP, XRN1, EIF3M, EIF2S1, DDX43, NRP1, NUP88, PEG3, ZW10, SNIP1, SMC1A, KBTBD4, PLEKHA5, YARS1, CEP128, PSMC2, RNF20, MAGEB2, POLR2A, RBM7, RRBP1, IST1, ZYX, TRIM24, CDC27, PPID, ODR4, TRIM47, SMARCA1, ALDH3A2, PTPN1, SMARCC1, WDR75, ZC3H7A

Column: 41467_2022_30376_MOESM13_ESM.xlsx-Supplementary_Figure_4-Gene_names
Genes (1460): PARP14, SUPT16H, XPC, MKI67, TOPORS, INTS9, CAVIN1, CHD4, TRAFD1, EFNB1, RPL23, GDPD1, PPP4C, KDM5A, SNRNP200, BOP1, LGALS1, GNA13, VTI1B, ESYT2, RPS16, RAB8B, TTF2, BRIX1, ANXA1, UBTF, PPP2R1A, NBR1, CCDC14, ARIH1, PNN, RBM4, ACOT2, FAS, CDK9, FBN2, AGO2, SUN1, RBP1, FAF1, NF2, IFIT5, KDM5B, KPNA2, RPL18A, DEGS1, EPB41L2, NGLY1, ACO1, LSS, RABGEF1, SHMT2, ZFYVE1, RELL1, SND1, METAP1, MEAK7, MYO19, H1-2, CNNM3, YWHAZ, MRPS7, UBA1, TRMT2A, LARP4, CCNT2, SNRPD3, SART1, ZNF384, RPL6, CMIP, ILF3, NOL6, SLTM, LASP1, OARD1, HNRNPH1, PCID2, DIS3, TKT, TMX3, CDKAL1, SF3B1, COPB2, SART3, PSMD4, TJP1, NKRF, ATXN3, CYRIB, NUP43, UBAP1, CDKN1A, PWP2, PDS5B, TSR1, RNF214, DHX40, RACGAP1, POLE2, SLFN5, PPP2R1B, MAGEA4, IFI16, PLD1, H1-1, GTF2I, IDE, XRN2, MCAT, MED23, NCKAP1, RAB31, ZC3HAV1L, ADAM10, SHMT1, GNL3L, ZNFX1, VCL, TOMM34, MMS19, UTRN, DDX39A, NIFK, INPPL1, MYG1, MARS2, GTF3C4, H6PD, TOMM40, ZSWIM8, C1GALT1, MTA2, NELFB, PPM1G, KHSRP, SRBD1, PHB1, NDUFB8, DSTN, UBXN1, YWHAQ, HNRNPH2, AP1M1, HNRNPDL, PHLDB2, VIM, TAP1, PLK2, RIMKLB, GRB10, DNAJB2, MXRA8, ZNF598, KIAA1217, MSN, EIF2S1, HSPB1, MTCH1, CUL2, CDC37, GTF3C2, USP54, QRICH1, COX4I1, CACHD1, RNF114, RPL7A, DTX3L, AATF, SEH1L, TLN1, FNDC3A, RPS2, SMC4, CDC50A, CMSS1, ACSL3, SUMO1, BTRC, PDS5A, RPL21, EHMT2, NAT10, HNRNPA3, BUB1B, WDR3, XIAP, SLC4A1AP, CYC1, VCPIP1, ASXL2, RBM12B, ACSL4, NAPG, PEX3, CHD1L, UNC45A, ORC3, RECQL4, SYNPO, UTP18, TPI1, HECTD3, NOSIP, MTHFD1, ALDH18A1, CDK1, POLR1E, SOWAHC, GPKOW, ABCE1, DARS1, SKIL, FAP, WDR6, FAM241B, UNC13D, RHOA, DNA2, SH3RF2, RTN3, FRMD6, RAD18, SRSF3, BRAP, SPTLC1, NUP58, ARVCF, TUFM, RGPD5, H2AC18, LAMB3, POR, CCT4, PPIL2, GTF2B, LARS2, UTP6, GTF3C5, SCRIB, NLN, MGST1, SPAG1, AP2A2, H2AC21, EIF4G2, ARFGAP1, NFXL1, EGFR, KRI1, CLIC1, USP48, RSL1D1, LSG1, MSH6, MACROH2A1, KIF23, RPSA, KNL1, GNB1, PPIA, SPTAN1, TTC4, ABHD16A, AP3M1, RNH1, ERCC6L, ARL14EP, ITGA5, USP7, CYB5R3, ENC1, KIF4A, BRAT1, ASCC3, TTC27, CYFIP1, XPOT, LAMP2, ARHGEF40, MYC, RRP1B, IK, RRAS2, XRCC6, UTP4, ELAVL1, ERGIC3, HNRNPK, PLRG1, MORC3, FTSJ3, DERL2, PSMB3, YARS2, SIRPA, NUP188, WDR43, RANBP1, PHIP, SLC25A12, TIGD1, MACROH2A2, CBX2, ZW10, NECTIN1, SRP68, ERAP1, HSD17B11, PNMA1, ZNF800, IST1, RTF2, MCM5, CPSF6, VRK2, STAM2, PPID, DDX5, HNRNPA0, CHUK, LUC7L2, TRIM49D1, GALNT7, ATF4, ABCD3, TTI2, TAB2, TMEM109, AHNAK, PRKCI, DNAJC13, TRIM68, GPC1, TOR1AIP2, SENP5, CTBP2, YBX3, KLF10, RPS20, PKM, TUBGCP3, IPO7, SNU13, IKBKG, DDI2, NUP93, DHX9, GART, DTL, TWF1, NFE2L2, RTCB, RPL10A, METTL13, IMPDH2, LLGL1, RAB34, SRRM2, ATP6V0C, PXN, BARD1, BLM, ASPH, SNW1, TRIP12, U2AF1, PRAME, FAM20B, HLA-C, TUBB, N4BP2, CHAF1A, RBM14, HELZ, OPA1, HSPD1, MCM3, ZMYM2, EMD, SF3B3, HNRNPLL, RYBP, TTLL12, FKBP5, HIP1, RDX, PSAP, C1orf35, STXBP3, VARS1, SYNE2, DNAJB5, GREB1, EIF2S2, TPX2, CYB5B, PI4K2A, ATG3, HAT1, BRCA1, SETDB1, TUBA1B, RFWD3, PDLIM7, YWHAB, NDUFB5, HDAC1, USP16, CYCS, G3BP1, SEC16A, EMC1, THOC6, DHCR24, TONSL, PAF1, SCARB2, CDC20, CCT3, RRP1, TARS2, L1CAM, DHRS2, GNAS, SEC22B, MYO1D, DDOST, TBC1D1, ELAC2, RPL9, EPS15, ESCO2, PCLAF, PRMT5, RPA1, P4HA1, HS2ST1, LMAN1, TMEM43, BAIAP2L1, CSPG4, NUP107, TGOLN2, UBXN6, USP13, PSMA5, TEX10, MCM6, STX3, HSP90AB1, TUBB2B, LIG3, SQSTM1, RPL30, LAMTOR1, KDM4A, DNAJC10, UBAP2L, HP1BP3, ATP6V0D1, YWHAE, AIP, PARP12, RNF2, ANP32E, TIPRL, MELK, DUSP11, NOC2L, RXRB, HACL2, SUN2, LARS1, TNPO1, POLD1, PIAS1, BCAM, DDB1, ANLN, DGKD, IFT140, RAB11FIP5, PSMD2, NCEH1, PLEC, RCC1, CTNNB1, SYMPK, NCOR2, TUBA4A, PDXDC1, MED24, ERLIN1, LAMB2, AGO3, GNAO1, CENPC, CDK11A, ARHGEF2, KIF20A, CCT2, MCM7, GALNT2, NUDCD2, CEP57, BBS7, PRPF6, ARMC6, ICAM1, COPA, ECT2, CEP55, RPN1, POLR1A, PRKAR1A, CENPQ, SEL1L, ALMS1, FUBP3, HIF1A, PAK1IP1, FCF1, NXF1, AP5Z1, DNAJC30, GGA3, WDR1, THOC2, SUMO3, ANKFY1, FLNC, NCAPH, CPSF1, EIF2B5, PHRF1, CCDC50, NUP210, UBASH3B, INTS3, MPP7, SCP2, ZNF518A, TPR, PES1, WBP2, CCND2, PAICS, ERBB2, ADPGK, JMJD1C, EIF2AK2, PKP2, STXBP4, SUGT1, RSBN1, PSMA2, VIRMA, RNPS1, PSMC1, NUP205, RECQL, PBXIP1, COIL, AXL, TBL2, POLR2B, TMEM33, LRRC59, SRRT, ANAPC5, SETX, POM121C, HADHA, MVP, CCT7, MAVS, RNGTT, TXNL1, MCM4, RIPK1, LMNA, SMC1A, HMGCR, PGRMC2, PSMA7, MYL6, HMOX1, BHLHE41, PRICKLE3, HCFC1, CS, FUT8, CUL1, NUP98, SEC61B, APP, SAE1, ACTR3, LYN, SPG7, GTF2H4, GAPDH, INTS4, JOSD1, ATP1B3, PARD3, IKBKB, ORC6, COPS3, SPRTN, OSBPL3, CASK, IMMT, NOC4L, RPS10, AMOT, HK1, NUP62, CTNND1, TRIM25, UFD1, GMPS, CTH, ITM2B, TRAF2, TMEM256, NAA40, SIRT1, MAGT1, HNRNPM, STRAP, CPNE3, POLE, LAMC1, NUCLEOLIN, PICALM, VAMP7, TNIP1, TMEM258, NEDD4L, RNF19A, RPL3, DPF2, HBP1, TRIM32, WAPL, AHCTF1, ANKRD28, TRRAP, ZMYM3, EP400, MPST, PLOD1, EIF2D, MCMBP, TOM1, CHMP5, SNIP1, RNF25, VAMP3, NOP56, GTF3C1, DAXX, ARL8B, CNOT8, BLZF1, CSRP1, BAZ2A, SPTBN1, XBP1, RAD23B, LRR1, RAN, GLE1, SFPQ, PLEKHO1, ZNF652, OBI1, PPP1CA, GHDC, ZBTB20, SLC1A5, HLA-A, KDM5C, RPL10, SMC5, INTS14, FBXO22, BUB1, RRP12, NUBP2, RAD21, XAB2, ARMC10, MAP3K1, PIK3C2A, ATIC, DNAJB14, SLC12A7, AFG3L2, DDIT4, SH3PXD2A, WDR18, ITGB5, GTF2H2, MDN1, CENPU, PLXNB2, ILF2, TRAF1, PRPF8, DCAF8, SRP54, PBRM1, EPB41L5, INTS13, CPSF3, TUBB4B, RPS12, PSMC5, TCAF1, MRC2, PDE12, PEG3, FANCI, SRP72, FTO, PTCD3, PSMA4, CDCA2, FDFT1, TOPBP1, SMARCAD1, PSMD13, SRSF6, UBE2C, WDTC1, STAG2, RIGI, TMEM106B, PRKAA1, PHB2, IQGAP1, SLU7, OCLN, ATAD2, MICALL1, PRDX5, OGA, USP3, SFXN1, ADNP, SP100, RMND1, SENP1, DDX20, TM9SF4, CETN2, SKIC3, HSPA9, PARP9, AP2M1, USP14, ASNS, STAU2, CHORDC1, PRDX1, RPL7, CDC7, SSR3, EPB41L3, LPGAT1, ABHD12, EIF4A1, CAD, INTS8, FLOT1, PGRMC1, FBL, ADRM1, SUPV3L1, CSNK2A2, M6PR, FXR1, ARL6IP5, HNRNPU, RALA, ACTL6A, SMARCC1, NSUN5, STUB1, ACAD9, RRBP1, DDR2, EIF3L, SLC25A13, VCP, PTPN12, U2SURP, ATP5F1B, ALDH3A2, PIK3R4, RPL13A, POLD3, MAN2A1, CENPL, FBXO11, H2BC11, DDB2, GLYR1, MAP4K4, KLHL7, SH3BP4, COMT, TOLLIP, PLOD2, DCAF7, DHFR, DDX17, EEF2, DDX50, TMEM209, CCN1, NOP58, SF3B2, AFDN, NUP153, RPS8, ACO2, GADD45A, PRMT1, HGS, EXOC5, PRKRA, ITGA2, KAT7, GRN, ARMCX2, ZNF780B, FAM111A, AGPS, PUM3, ATP6AP1, ARAP3, DIMT1, AKAP1, EIF5, CBX5, AAAS, GCN1, PDCD11, STT3B, SLX4, MAGEB2, MTCH2, CHMP4B, DDX56, NUP88, ACP1, SARDH, SPOP, CUX1, RNF169, UBLCP1, SLC12A2, PIGK, STX12, AP2B1, TSLIG3A, PARP16, ZC3HAV1, SON, EXOSC10, PSMC2, TOE1, ACLY, UBAP2, BRCA2, AMIGO2, TARDBP, NUP54, HDLBP, NUP160, NDUFA9, DCAF13, FEN1, WDR46, CYP51A1, YES1, CTNNA1, TLE3, RRAS, CDC16, FASN, TAPBP, BHLHE40, LDHA, MICAL2, CCT5, SPTLC2, RPL19, SSRP1, ECPAS, CDC5L, TOP2B, PCM1, RPL8, NOL11, FASTKD4, HSPH1, COPG1, TARS1, PPP1R8, CEBPZ, IPO4, ODF2, PEX5, DDRGK1, NCOA4, SCAMP3, RBM39, EIF4A3, RPS27L, PALS1, HNRNPA2B1, CAMK2D, FASTKD1, MYBBP1A, PSMD3, USP5, CLK1, EIF3M, MRPS27, ACTN4, DLG1, HAUS5, RACK1, MOGS, PACSIN3, RPL4, ASH2L, PCBP2, GSTP1, GSTK1, PHGDH, MATR3, DNTTIP2, ANAPC7, RNMT, UBL7, SLC30A7, RPL24, TRIM49C, PATJ, RRM1, SEC24C, UCHL5, RPL14, CADM4, CDC23, RHOG, TUBA1A, GEMIN5, NUP85, ATL2, KDM3B, PPP1CB, TTK, SKP2, RAB6B, PHF6, RBM7, PRIM2, TRAF4, CSNK1G3, FLNA, KMT5A, ATAD5, PIP5K1A, ASXL1, RPS4X, ITGB1, DGKE, VPS41, RLF, DYNLL1, RPS3, GOLGA7, WRNIP1, WDHD1, SQLE, PDIA6, PDCD6IP, OGDH, WDR36, UBE3A, GNL3, MOV10, FHL2, TRIM47, TRIM14, SMC6, CDC27, CACYBP, NEIL3, NES, SMS, TRIM33, QSOX2, PALLD, ELOVL1, EIF3A, CKAP4, RNF31, RIN1, TUBA3E, PTK7, ZC3H14, RPS27A, TAP2, WAC, STEAP3, CSDE1, FAF2, HNRNPC, SLC2A1, LAS1L, VPS13C, CLTC, PSIP1, LPP, PVR, GNG12, IGF2R, CEP192, MSH2, WDR12, EIF2A, CDH2, SEC61G, KIF2C, FABP5, N4BP1, TRAM1, FBRS, TUSC3, RANGAP1, YIPF3, NDUFB11, NOB1, GCLM, LEMD3, MAGED2, UIMC1, KPNB1, UBE2R2, MARF1, SERPINH1, ELP3, SUMO2, IGF1R, NOC3L, CORO7, U2AF2, ZNF185, SLC27A4, NECTIN2, RALY, KRT18, RPN2, KIRREL1, LMAN2, RPL15, ERCC3, DUSP3, PRPF19, MACF1, PNPLA6, RBM15B, NAP1L1, GRSF1, CCT8, FLCN, DDX21, JAK1, PODXL, SP140L, DDX31, OAS3, DCLRE1B, HSP90B1, ADAR, EPS15L1, LOXL4, LRCH3, HSP90AA1, RBCK1, SOD2, XRN1, STAM, RBM17, SMARCA5, OSBPL10, AP2S1, RPL5, NOVA2, DDX43, NSFL1C, FHL1, YME1L1, GTF2A1, PTPN2, NOTCH2, HLTF, IARS2, TUBB6, UBXN7, GOSR1, PDCD4, FLII, EXOSC7, MEPCE, RPL17, PLOD3, CTR9, DDX11, RNF168, OFD1, ILK, PIAS4, POLR1B, DNAAF5, FOXM1, CNN1, CCDC85C, HSPA4, CDT1, MT-CO2, ABCF2, SDCBP, DNAJC1, ATF6, AFF4, DCBLD1, PKP4, MYO1C, LMNB1, NUP133, CLIP3, MIB1, NEDD8, CCNB1, ADNP2, PRR11, STT3A, TRIM27, DYNC1I2, EFTUD2, SYNCRIP, ITPR3, MAGED1, CALCOCO2, CCT6A, LRRC42, BANF1, YARS1, IGF2BP2, SLC27A1, PSMD14, AARS1, TCEA1, ATAD1, UHRF1, PELP1, LDHB, AHCY, CELF1, FKBP4, EEF1D, TTC21B, TUBA1C, PLEKHA5, FLNB, PCBP1, CDC45, ACBD6, RAVER1, PCGF6, RBM22, KPNA6, ZMYM4, NUP35, RPS6KA1, PLK1, NCSTN, BCL2L1, OTUB1, STIP1, INTS1, DTWD2, TFRC, POLR2A, RPS7, MFN1, DDX47, BIRC2, DNAJC7, NPLOC4, RAI14, MYO1B, AQR, PTPRF, EPRS1, SNX8, DERL1, CYP20A1, UGGT1, SLC25A3, STXBP2, GOT2, RNF213, ZNF451, PCNA, CCDC47, PDZD8, ZNF638, ARL1, ERBIN, SMPDL3B, PDLIM5, ADH5, NONO, NFE2L1, GLO1, HSD17B4, VDAC3, TMED9, ZBTB40, RBBP6, MGA, INTS11, RBMX, TRAP1, USP10, HUWE1, PSMC3, BABAM2, ZNF512, TAGLN2, PGK1, RHOT1, NUB1, DHX30, CDK12, PARP1, GET4, GNA11, PLEKHG4, MDM4, GLI2, PTGES3, RPL13, TXNIP, MAGEC1, USP6NL, MINDY3, JUP, SUGP2, BUB3, HNRNPD, SMC3, PRIM1, DRG1, DLG5, MICALL2, ZFR, KIN, FBXO3, RFC4, GET3, ZC3H7A, CBX1, UBE4B, SSR4, EEF1G, MORF4L1, EIF3B, MTREX, SEC13, PGD, ABCB7, POLA1, PYCR1, TRIM49B, ACTG1, BCLAF1, RNF216, CNN2, CFL1, CD44, PELO, DNMT1, RAB10, ZNF644, UBR5, EXT2, BRCC3, HNRNPR, TRIM28, CLINT1, IFIT3, HIP1R, KIF18A, CADM3, ACSF3, SMCHD1, NELFCD, MET, KHDRBS1, CUL4A, UBE2O, ZC3H11A, RANBP2, ZYX, RHOT2, GDI2, RAE1, NCLN, RPS14, PTPN1, UBE2G2, RAD23A, USP22, PTPN23, EXD2, TRMT1L, LRP1, SPANXB1, SLC39A14, ESYT1, ENO1, FASTKD5, ACTR2, NPM1, RNF20, SSB, SF3A3, DHX15, P4HA2, PAM, H2AZ1, CBX3, DDX1, TCP1, NFKB2, TOP2A, DROSHA, CBLL1, DNAJA1, TOMM70, TRIM56, ARID5B, HNRNPF, GTPBP4, DKC1, MTX1, LDLR, PAFAH1B3, EMSY, GANAB, VDAC1, PIGS, MDH2, TXNRD2, TRIM43B, BCCIP, NRAS, FAM111B, LMNB2, NCAPD2, NBAS, RUSF1, GNAI3, ITCH, DFFA, APOBEC3B, PRDX6, WDR75, RBBP4, ITGA3, TGFB2, GEN1, H3C15, NSUN2, FBXL18, GNAI2, MLH1, ZC3H7B, H2AC6, NUMA1, ERGIC2, TTC38, HSPA8, AP2A1, EPHA2, DCAF1, FKBP8, OTUD5, MCM2, HSDL1, H4C1, AMOTL2, EIF3K, MFN2, PPFIBP1, NUP155, RPL12, UQCRC1, AARSD1, SNAP23, HERC4, MIS18BP1, ABHD6, RIMOC1, PRC1, RFC1, CENPF, NRP1, FKBP9, ALDOA, XRCC5, IQGAP3, MBNL1, TMEM201, CCAR2, SPART, PTOV1, HMCES, PLAA, SMPD4, TENM2, H1-0, PPA1, DZIP3, LPCAT1, CEP128, PSMC6, PLXNA1, PTPN13, ZC3H18, USP33, HDAC2, RAP1A, ZFYVE16, CRYAB, PRAF2, SCFD2, ACTN1
